Paper: PMC6408525
Gene lists read by software from the paper's tables and supplementary files (Rummagene). Names were converted to human gene symbols, whatever the organism studied; row order is not kept.

Column: 41467_2019_9123_MOESM11_ESM.xlsx-QSPEC_results-Supplemental_Data_8A_Alternative_Pipeline_Analyses_of_the_Human_DNA_repair_Dataset_QSPEC_results; 41467_2019_9123_MOESM11_ESM.xlsx-SAINT_results-Unnamed_1; 41467_2019_9123_MOESM11_ESM.xlsx-SAINT_results-Unnamed_13; 41467_2019_9123_MOESM11_ESM.xlsx-SAINT_results-Unnamed_24; 41467_2019_9123_MOESM11_ESM.xlsx-SAINT_results-Unnamed_35; and 32 more
Caption: CompPASS approaches5. We applied these two pipelines to the human DNA repair and yeast INO**8**  Supplementary Data 8
Genes (750): WIZ IRS4 RAF1 GTF3C4 LAP3 PGAM1 TUBB4B DNAJB11 MGA WDR76 EBNA1BP2 PSMA5 HDAC2 MRPL39 SEC23B BAG2 DDOST COPB1 WDHD1 NAP1L1 HASPIN SHMT2 MCM7 TDP1 GNL2 PPP1R10 ACBD3 AP2A1 BLM EDC4 KPNB1 RPAIN NUMA1 SRRT ANXA2 MRPS22 TUBB2B RPS23 DNAJC10 EPRS1 CAP1 NOVA2 ALDOA PSMC3 KHDRBS1 DLD AP2B1 NME1-NME2 REPIN1 RECQL4 RPL22 CCT3 SMC3 RAP1GDS1 THRAP3 UBQLN1 MDH2 RRP1 C17orf75 MRPS26 MMAB CUL4B ERH PDCD2L TJP2 H2BC26 CAD PPP2CA RPA2 SPTLC1 FLG2 RBBP4 STRAP DDX28 H2AC21 CCDC47 HNRNPC NKAP COIL RPS13 NAP1L4 HACD3 SSRP1 ZNF324 USP48 PSMB5 FASN CLTC PARP1 CDC42BPB UBR5 PSME2 MLLT11 ILF3 SSBP1 ZBTB48 CCNA2 RPS15 FXR1 PSMB4 AP1B1 KPNA6 RPL7 PSMD2 DYNLL1 PDCD11 GTF2I SLC25A6 YES1 MAP7D3 CPSF1 HSPA5 CENPC TUBB6 TRMT2A SEC23A COPG1 G3BP2 HSPBP1 CEP78 RPS27 MCM6 FLNB ZBTB11 RPLP0 CHAF1B CHLSN NOM1 GPC6 EIF3B WDR77 HELLS RPN2 SMARCAD1 NIPSNAP1 TRMT10C PPP1CA CCT7 MRPL41 TNPO1 OSBPL5 ZNF512 XPO5 DDB1 IPO5 HSPH1 HIRA HSPA9 RPL26 ZNF771 PPP1CB ATP1A1 PSMD7 ZKSCAN8 MDN1 PARG CHAF1A DAXX IARS1 TRIM28 MRPS18B TOP2A CBX3 DDX24 DROSHA PRMT1 MYO1C HNRNPA0 ADNP H3C4 CHD1 YBX1 STUB1 MCM2 VARS1 PGAM5 TNIK SSB RPL24 MSH3 IPO4 CBX8 TRIM33 HSPB1 TBL3 MTHFD2 HJURP TSPYL1 PDHB GNAI2 CDC73 CSF2 RFWD3 TUBA4A ZNF250 SLC25A5 RBBP5 RPS11 TJP1 FMR1 DNAJA3 MSH6 PRMT5 HNRNPUL1 RPL22L1 KPNA3 WDR3 DGCR8 WDR12 RPL23 CKAP4 XRCC4 DCTN4 DUSP11 RCN2 CSNK2B TUBB CHTF18 RPS9 CCT4 ZFP62 HOXA5 DDX10 EWSR1 BMI1 EPB41L5 SLIRP GRSF1 MAGOH BMS1 RPL4 FXR2 FBL FAR1 MOGS NOC4L ILF2 AIFM1 RACK1 IMPDH2 RPS4X RPP14 LDHB ACIN1 DDX1 TAGLN2 SNRPG TMPO ZNF7 BANF1 CTNNA1 PPP2R5C PKM STK26 TYK2 BAG5 UBA1 ZNF24 RPL12 NOL9 HLTF FASTKD2 CALM3 NCBP1 COPA PAICS CCT6A PES1 NUP153 RPL8 PRKAR2A PWP2 DDX50 CHD8 BCLAF1 RPS5 VCP RMP64 PRPF8 H2AC19 UPF1 CETN2 MRPL23 TUBA8 SKP1 RPL14 BAG4 HSPA8 EIF2S3 DSN1 CSNK1E DKC1 LDHA ACTL6A RTCB RANGAP1 PRDX3 H4C15 GRWD1 PSMB7 ACAT1 EPB41L2 EEF2 DDX47 H3C13 NUCKS1 KPNA1 H2BC3 HNRNPA3 RRS1 PPP6R3 MRPS35 CPVL IPO7 SNRNP200 EIF3F DLG1 DIMT1 GART SFPQ HYOU1 MRPL15 TRMT112 RFC2 CBX5 COX5A FARP1 RANBP2 HDAC1 PCNA SNU13 PTCD3 ZNF445 MRPL4 PHLDB3 AHNAK SRRM2 BSG RPL19 DNAJA2 TIMM13 HAX1 LEMD2 RPP40 MRPL43 DDX27 SF3B2 MRPS7 KRT10 PELP1 AP2M1 RPL9 IDH3A GNL3 SEC24C ZNF791 NUMB CCNB1 POLR2B RPL11 AHDC1 SLC3A2 TUBA1C MT-CO2 DNAJC7 EIF3D VIM HNRNPA2B1 TCAF1 PHGDH HSPA6 STIP1 RPS12 RPA1 DNAJC9 DCAF7 SF3B4 RPP30 FOCAD PPP6C TARDBP SCML2 LRRC59 RING1 POLRMT RPL7A H2BC12 CAPRIN1 GRPEL1 SLIT2 RPS6 RTRAF MYBBP1A RBM34 EIF3M BCOR PRDX4 MCM8 SF3A3 LMNB1 TFB1M NSL1 TCP1 PPP2R1A CCT5 CUTA OGDH ABT1 UNG TRIM27 STOML2 PNPLA6 C1QBP RPL10A PHB2 COPG2 GPC4 CSE1L ZNF644 CANX KPNA4 PGD HERC2 ZNF460 SDF2L1 USP11 RRP1B TUFM ABCD3 HSP90AB1 HSD17B10 TP53 GPC1 ERLIN1 RBM27 MYO1B PRDX2 GTF3C1 ZNF768 SERBP1 UTP15 EXOSC10 PSMA1 ECH1 RPS15A DCTN1 UBA52 RPL5 WDR18 GNB2 MICU1 LBR NCAPD2 ZNF483 IPO8 DNAJB6 RRP12 VWA8 MRPS17 DDX3X LLGL1 GANAB WDR6 PSMD14 HNRNPH2 RPL38 ACTR1A EIF5 MAP7D1 RPS27A CSTF3 COPB2 POLB SENP3 S100A11 TIMM50 SF1 RSL1D1 FBRS PHC1 BAG3 LAS1L SPIN1 RPL13 HSPA4L HRNR SLC25A3 ZNF574 LARS1 EIF3I HNRNPF RPL3 TFAM ENO1 ZNF189 HOXB6 PIP5K1A DHX9 H2AZ1 EMD KRT77 EXO1 S100A9 MCM4 HSPA4 RPL7L1 ZNF689 RBM28 RCL1 FARP2 NVL HSPD1 BOP1 VRK3 WRAP53 PABPC1 CTCF PSMA2 PFAS NOP53 USP9X RUVBL1 HUWE1 C8orf33 HELB XRCC1 CNOT1 TUBB2A CBR1 CTPS1 GAN USP7 TEX10 COA7 WDR36 POLR1B ZNF100 SPIN4 MRPL44 ATP5F1B NOL10 EIF4G1 CNP DYNLL2 ERLIN2 XRCC6 MRPS27 RPL21 NONO ERP29 RPL27A ZNF264 TUBG1 NEURL4 STT3B HNRNPL MRPS25 PSMA6 PSMC1 GNB1 NXF1 DNAJA1 RPL6 GTF3C2 SLC1A5 PSMD12 EMC1 XPO1 NOC3L DDX18 SPEN DHX30 ATAD3A MYO5A CSNK2A1 HCFC1 UBTF TLN1 TUBA1B MEN1 TIMELESS MACROH2A1 CASK PSMA4 HNRNPR MAGED2 PGRMC1 KRABD3 HNRNPA1 HSP90B1 ATP6V1A CEBPZ FTSJ3 ACLY RPL23A NOP56 SMARCAL1 RAVER1 EIF4A1 GSTCD ST13 PAK1IP1 LONP1 SIRT1 PRPF19 SF3A1 FAM120A HNRNPDL MRPS31 SNRPE NOLC1 GPI H3-3B WRN RO60 DCTPP1 TOP3A POLDIP3 POLR1A NOC2L SMARCA4 POP1 RAE1 CCAR2 ANXA6 ALDH18A1 ZNF613 NUP210 FUS LRPPRC DDX21 MRPS34 NAA10 GNAI3 RPTOR RPL37A FERMT2 SF3B1 NOP10 UTP18 ALYREF PARP14 G3BP1 CCT2 CPSF2 RPF2 ZNF197 ZNF589 NIPBL OBSL1 HADHA PABPC4 FAM91A1 ACTN1 UBQLN2 RPA3 ZMYM3 KRT86 GLG1 URB1 ZNF184 ACTN4 GCN1 DDX41 MRPL10 ZNF770 MSH2 CDK11A KPNA2 SYNE1 NASP SPINDOC SYNCRIP EIF5A DSG2 BRIX1 POGZ UBAP2L OSBPL8 UTRN RPL10 ASH2L GIGYF2 XRCC5 UGGT1 IQGAP3 ZNF629 PNKP PWP1 NOP14 CHD4 LIG3 RFC4 RPL30 IMMT LARP1 MCM5 EIF3E KRT6A DDX54 PSMD1 PNN AP2A2 RPS3A LMNA SDHA CBX1 CAND1 HSPA1A IGF2BP1 SDAD1 RNF2 ATF7IP SMC1A RADX NUCLEOLIN JUP UQCRC1 TP53BP1 XPNPEP1 MYO1D XRN2 RPS2 CDC20 GNAS ZNF649 DPY30 WDR11 SNRPA1 NOP58 CCT8 GOLPH3 EPPK1 RPS24 SND1 RPN1 PTBP1 SART3 HSP90AA1 CSNK2A2 PRKDC PARP2 CORO1C RPS7 COPE HNRNPM RRP15 MYO9B ZSCAN25 DDX52

Column: 41467_2019_9123_MOESM11_ESM.xlsx-intersection_TopS_CompPASS-Supplemental_Data_8D_Alternative_Pipeline_Analyses_of_the_Human_DNA_repair_Dataset_Interserction_between_ComPASS_and_TopS; 41467_2019_9123_MOESM11_ESM.xlsx-intersection_TopS_CompPASS-Unnamed_7; 41467_2019_9123_MOESM6_ESM.xlsx-Bait-Complexes-Supplementary_Data_3B_Known_Complexes_within_the_Human_DNA_Repair_Dataset_Bait_complexes_relationships
Caption: CompPASS approaches5. We applied these two pipelines to the human DNA repair and yeast INO**8**  Supplementary Data 8
Genes (17): MSH6 WDR76 XRCC5 CBX7 CBX8 RPA1 CBX3 CBX5 MSH3 PARP1 SPIN1 XRCC6 RPA3 MSH2 SSBP1 CBX1 RPA2

Column: 41467_2019_9123_MOESM11_ESM.xlsx-intersection_TopS_CompPASS-Unnamed_1
Caption: CompPASS approaches5. We applied these two pipelines to the human DNA repair and yeast INO**8**  Supplementary Data 8
Genes (579): PARP1 ZNF771 ZNF649 PRKDC SPIN4 RBBP4 UBA52 CHAF1A LARP1 EIF4A1 RBM28 NIPSNAP1 TRMT2A KPNA3 EIF2S3 NUCKS1 IPO4 DCAF7 MSH3 USP11 CSE1L LLGL1 TUBA1C HNRNPUL1 JUP RAP1GDS1 MYO1D RUVBL1 RMP64 MCM4 VIM C17orf75 RPS27A PNN RPL8 AHDC1 TUBA1B ERH CCT3 PGRMC1 HNRNPA0 FUS DCTPP1 HSPH1 WDR36 HNRNPA3 SRRM2 EEF2 SIRT1 EXO1 GAN H3-3B RPL6 COPB2 HSP90AB1 PCNA LIG3 STRAP LMNB1 HSP90AA1 CCNA2 EMD ZSCAN25 WRAP53 UQCRC1 HNRNPM XPNPEP1 DDX52 COIL ZFP62 RPA1 TUBB2A PTBP1 EPPK1 RPA3 TLN1 CBX3 ACAT1 ZNF768 EIF3D IPO7 SMC1A GTF3C4 RANBP2 CAD RPL10A UTP18 RO60 HSPA4L HSPA5 DLG1 RRP1 POGZ EPB41L2 ACTN4 TCAF1 SLC25A3 MAP7D3 OSBPL8 CCAR2 PPP2R5C SF3B4 PARP2 ZNF445 PRMT1 NEURL4 NOP53 PDCD2L WRN H4C15 TNPO1 H2AC21 SHMT2 HSPA8 ZNF324 CBX1 CASK DDX54 HNRNPC HJURP DHX9 MT-CO2 UTP15 PPP6R3 GPC6 HSD17B10 RPS7 RPN2 WDR11 ADNP PWP1 ALDOA FERMT2 SDF2L1 RPL7L1 ATP6V1A DAXX SF3B2 C8orf33 VWA8 TSPYL1 TJP1 LRPPRC RPL12 HIRA THRAP3 HNRNPDL TUBG1 TUBB RPL19 ACLY COPA PPP2R1A ATAD3A POLR1A GNB1 DDX21 AP2M1 DNAJC9 AP1B1 RNF2 EIF3E BLM CSNK2A1 CAPRIN1 FARP1 BCLAF1 UNG KPNA4 CPVL ACTL6A RCL1 HYOU1 MAP7D1 SSBP1 VRK3 HNRNPR PKM OBSL1 RBBP5 GNAI2 IRS4 DDX10 MCM7 RPP30 ZBTB11 KHDRBS1 HADHA ILF2 DDX47 RPL3 TDP1 PHB2 HSPA6 NUP153 NOC3L PSMA2 NOL10 GRWD1 CDC42BPB DKC1 CETN2 SYNE1 CBX5 GPC4 DDX3X ANXA6 GCN1 SNRPG HOXB6 MRPS25 MYBBP1A CPSF2 GNAS PPP1R10 GSTCD MSH6 DNAJA2 RPL22 DUSP11 ZNF644 STK26 UGGT1 HUWE1 EIF3I HOXA5 SCML2 GLG1 CKAP4 DNAJA1 KPNA6 EXOSC10 ZNF460 TOP3A ALYREF NOP58 KRT10 PPP1CB SYNCRIP RPS4X FAM120A TMPO G3BP1 ILF3 MSH2 SDAD1 RPL23 GNL2 YBX1 TUBA8 XRCC5 AP2A1 GPC1 ZNF184 EIF3F CALM3 RPS23 GART DSG2 NOM1 ZNF483 SDHA MRPS27 RBM27 BANF1 NOC4L DNAJA3 PRDX4 SPINDOC HSPD1 FAM91A1 NOP10 RPL7A RPL22L1 HCFC1 CSNK2B SRRT ERLIN2 SEC24C SNRNP200 MYO9B PARG H3C4 HSPA4 CCT8 PRMT5 PGD POLDIP3 TARDBP NIPBL PAK1IP1 CCT2 RPAIN DDB1 HSPA9 CCNB1 WDR3 HRNR SPEN POLRMT VCP DNAJC7 CCT7 ACTR1A RPP40 CCT6A RPL14 BSG STT3B MRPS7 CHTF18 S100A11 CENPC PRPF19 RPLP0 CSF2 HLTF RFWD3 H3C13 LDHA COX5A CPSF1 PWP2 CSTF3 SLIRP WIZ CHLSN NOP56 SLC25A5 HNRNPA2B1 RAF1 RPS5 DSN1 EIF3B ZBTB48 KRABD3 PSMC3 DDX18 MGA STUB1 TUBB4B PABPC1 FBRS RPL21 MYO1B RPL5 PES1 TCP1 SF3A1 DROSHA WDR77 ZNF791 CCT5 EIF5A DDX50 RFC4 DDX41 HNRNPL STOML2 PHGDH CSNK2A2 RPL37A MAGOH ANXA2 H2AZ1 ATP1A1 FXR1 SEC23A DDX1 RPS15 PPP6C H2AC19 XRCC1 DPY30 NOL9 IDH3A GTF3C2 HSPBP1 AIFM1 IMPDH2 PARP14 RRP1B TP53BP1 RAVER1 NCBP1 FBL CHD8 CUL4B DHX30 GRPEL1 SFPQ TRMT112 RPS6 NASP SSB ZNF264 MYO1C TBL3 TEX10 HELLS UBA1 TUBA4A ZNF7 RPL26 C1QBP SF3B1 ZNF250 ST13 CANX LAP3 RPTOR HELB NAP1L1 KPNA2 COPG1 SNU13 KPNA1 DNAJB6 AHNAK PNKP PRPF8 RPF2 BMS1 ZNF770 ZMYM3 UBTF AP2B1 RSL1D1 PABPC4 POP1 ABCD3 PELP1 RPL7 FLNB HASPIN STIP1 RPL30 HERC2 LBR COA7 UBAP2L TOP2A RPL4 RPS24 SND1 PAICS ERLIN1 EPRS1 ZNF24 MDH2 RPL9 GOLPH3 RPL38 NVL WDR6 EWSR1 WDR76 USP9X TRIM27 MTHFD2 FXR2 RPN1 MEN1 LAS1L RPL13 REPIN1 RTCB ACIN1 RPL10 WDR12 NOLC1 GIGYF2 HSPA1A RPL11 BRIX1 CTNNA1 GTF2I IPO8 LMNA FASN NAP1L4 FTSJ3 NSL1 FOCAD PSMA5 NAA10 MACROH2A1 FMR1 URB1 BOP1 HNRNPF PGAM5 MYO5A IGF2BP1 AP2A2 ZNF512 DDX28 XPO5 RPL23A MRPS22 SENP3 DDX24 ZNF689 RING1 SMARCAD1 BCOR RPS3A XPO1 GANAB TJP2 CHD1 MCM8 USP7 SNRPA1 PRDX3 GNB2 WDR18 CAND1 RPA2 PHLDB3 LDHB RADX DGCR8 HSP90B1 ZNF613 ZKSCAN8 TIMELESS RPS15A XRCC6 RBM34 SF3A3 EPB41L5 TRMT10C KRT86 CEP78 GNAI3 CTCF OSBPL5 CEBPZ CDC20 PDCD11 GTF3C1 NOVA2 RPS13 BMI1 NUCLEOLIN RACK1 WDHD1 SMC3 CBX8 CHAF1B SPIN1 KPNB1 USP48 XRCC4 PSME2 UPF1 ATF7IP TRIM28 SERBP1 PPP1CA CLTC CCT4 SMARCAL1 H2BC12 FARP2 POLB RPL24 CHD4 HNRNPA1 RPS11 ABT1 PPP2CA YES1 SLIT2 NONO ZNF189 GRSF1 ENO1

Column: 41467_2019_9123_MOESM14_ESM.xlsx-polycomb_data-Supplemental_Data_11A_Polycomb_Complexome_Dataset_Published_peptide_counts_spectral_counts_and_scores; 41467_2019_9123_MOESM14_ESM.xlsx-intersection_polycomb_TopS-Supplemental_Data_11C_Polycomb_Complexome_Dataset_Intersection_of_TopS_and_WDN_scores
Caption: with a single bait, such as SKP1 that linked to CSK interactions, while DSN1, ZN2**11**  Supplementary Data 11
Genes (46): BAP1 EED ASXL1 CBX8 TRIP12 PCGF1 PCGF5 PHC1 RYBP CBX7 EHMT2 EZH2 PHF1 SKP1 CHAF1A CBX4 CBX2 E2F6 CBX6 PCGF6 WDR5 DSN1 CBX5 CBX3 SUZ12 YAF2 EZH1 MTF2 PCGF2 MAX AEBP2 RBBP7 PHC3 RBBP4 SENP7 TFDP1 CBX1 PHC2 ZMYM4 PCGF3 PHF19 DCAF7 LCOR OGT RING1 ASXL2

Column: 41467_2019_9123_MOESM14_ESM.xlsx-intersection_polycomb_TopS-Unnamed_1
Caption: with a single bait, such as SKP1 that linked to CSK interactions, while DSN1, ZN2**11**  Supplementary Data 11
Genes (278): CHAF1B HCFC2 FBXO7 PFDN2 MTA1 E2F4 KDM6A PHF1 YAF2 CARM1 KDM1A PCGF1 NOP58 TRIM28 PDPK1 TROAP NCOA6 CBX8 FBXO4 EIF3B SPC24 TRAK1 INO80 PFDN6 GALK1 PDGFC PRDX6 ARF3 LCOR EHMT2 PRR14 WDR82 MYCL LMNB2 RLF ELOC TADA3 UCHL5 MNT EEF2 SENP7 PSMD8 FOXK1 MIS12 PHF19 MCCC2 FBXO22 SGF29 MTA3 RCN2 CEP72 PCGF5 DCAF7 NUF2 ASH2L DDX54 HAT1 PPIA CHD3 DSN1 LIN37 DPY30 SIN3B FANCI ABCD3 PHC3 FBXW9 PCGF6 CKAP4 BEND7 P4HA1 ZMYM2 GSE1 RBX1 E2F5 FBXO10 TFPT NUDC MXD4 SIN3A AKAP8 ASF1A MEN1 MBD6 FBXO21 BAG2 ZMYM4 CSNK2B BRMS1 FBXW11 SOAT1 CUL7 LRIF1 PSMF1 MLF2 PSMD6 FBXW4 WIZ UBQLN2 HSPB1 AIFM1 CHAF1A ACTB CUL1 CTBP1 RBBP7 FBXO2 SCAI EEF1D SKP2 NME1 SKP1 LYPD3 SUZ12 CBX7 KDM1B RERE CTBP2 SCML1 PGK1 SSBP1 SURF6 ZXDC PMF1 ZWINT ASXL1 CUL3 LTV1 PRR5 PGAM5 RING1 LIN54 NOP56 NSL1 ZZZ3 MCIDAS KMT2C CPVL FBXL4 CXXC1 KNL1 ASF1B CBX4 RREB1 AEBP2 KDM2A HMGN2 MAPKAP1 VBP1 MCM7 KDM2B LIN52 DEK SESN2 RBM14 EED MIF TET1 FBXO5 POF1B PIGR SMR3B MAX FBXL8 E2F2 HELB MYC LACRT FBRS FBXW5 MBD3 EZH1 KRT86 HJURP PHC1 BANF1 KAT8 ATP5MK AHDC1 UBE2O EZH2 POGZ LMNB1 ASXL2 PSPC1 FBXO6 E2F3 WDR5 HCFC1 DPM1 FBXO9 NDC80 PIP PFDN4 ERH FBXW2 CBX6 ZMYM3 HDAC2 MORC4 CKS1B HACL2 DIDO1 SPC25 MTUS1 GRN TRIP12 GIT1 BPTF MXD3 BAP1 GSTP1 RBBP5 OGT MBD2 FBXL2 ADNP2 CDC37 PSMD3 EHMT1 PFDN5 MTF2 NTPCR RCOR1 NFRKB AUTS2 SAP30 PHC2 BCOR UCHL1 FOXK2 ADNP TIMM13 TIMM50 CBX5 TFDP1 RB1 MXI1 ELOB HACD3 SAMD1 KMT2A BTRC MTA2 E2F6 CBX1 NUFIP2 CHD4 RC3H2 FBXL6 PCBP1 PCGF2 TFDP2 APOD MSL1 MBD5 CBX3 ATN1 MYL6 NEDD8 LIN9 BACC1 FBXO3 OGA RCOR3 FBXW8 RBBP4 FBXO11 RYBP CCT6A CBX2 E2F1 MCRS1 PHF20 PAGR1 HDAC1 NOL9 PCGF3

Column: 41467_2019_9123_MOESM14_ESM.xlsx-intersection_biogrid-Supplemental_Data_11D_Comparison_with_BIOGRID
Caption: with a single bait, such as SKP1 that linked to CSK interactions, while DSN1, ZN2**11**  Supplementary Data 11
Genes (16): CBX3 RPA2 XRCC6 SSBP1 SPIN1 MSH2 PARP1 RPA3 CBX1 MSH3 CBX5 RPA1 CBX8 CBX7 WDR76 XRCC5

Column: 41467_2019_9123_MOESM14_ESM.xlsx-intersection_biogrid-Unnamed_1
Caption: with a single bait, such as SKP1 that linked to CSK interactions, while DSN1, ZN2**11**  Supplementary Data 11
Genes (94): XRCC1 RNF2 CBX3 HELLS MACROH2A1 TUBA4A HNRNPA1 KPNA3 WRN LMNA CCT4 EMD CCT2 PYURF XRCC5 CHTF18 RPL14 RPA2 PARP1 RPL10 OBSL1 CHAF1A HLTF CHAF1B HSPA4 CCT5 RRP1B SPINDOC CCT8 PNKP THRAP3 SF3A3 RPA3 BCLAF1 RING1 CSNK2A1 ACAT1 HUWE1 MEN1 NIPBL PRKDC HSPA8 PARP2 EIF3B RFC4 SMARCAD1 BLM RBBP4 TUBB CSNK2B NEURL4 ZNF324 BANF1 RPL22 ZNF483 HSPA5 ADNP CBX1 HSP90AA1 RPAIN MAGOH MSH3 KPNA4 SPIN4 SHMT2 DDX21 EXO1 ZNF689 TOP3A CHD4 UNG POGZ MSH6 SMARCAL1 BMI1 CCT7 PCNA AHDC1 TRIM28 HERC2 CCT3 POLB BCOR RPS3A RFWD3 DSN1 USP7 KPNA2 NSL1 TUBA1C XRCC6 ACTL6A LIG3 CAND1

Column: 41467_2019_9123_MOESM6_ESM.xlsx-TopS_Patterns-Unnamed_1
Caption: sorted proteins into known complexes using ConsensusPathDB22 and detected 118 protein complexes consisting of 2**3**  Supplementary Data 3
Genes (216): MEN1 SLC25A5 H3-3B H2AZ1 RNF2 XPO5 RPS5 DDX3X RSL1D1 PNKP TUBA4A TUBB HNRNPA2B1 RPL11 H3C4 PCNA CCNA2 SRRT DSN1 GNAS RPL21 ERH EIF3F PPP2CA RBBP5 YBX1 CAPRIN1 RPL23 RPL9 SMC3 STUB1 HCFC1 EMD EEF2 RPL4 SND1 SFPQ RPL7 SF3B1 SENP3 RPL24 SYNCRIP DHX30 SNRPA1 POLB TUBA1C RPL23A GTF3C4 CSNK2A2 PRPF8 EIF3E XRCC1 BRIX1 RPL38 EIF4A1 C1QBP NOP58 RPL37A NOLC1 CHD4 PRMT1 SF3A1 RPL10A PWP1 RPN2 HIRA CHAF1A SF3B2 RPA3 RPL13 HNRNPA1 SNRNP200 CSNK2A1 HNRNPA3 HNRNPR RPS6 HSP90AA1 EIF3I HSPA8 PPP2R1A WRN RPL6 MSH6 PRKDC TRIM28 IGF2BP1 GTF3C2 RPL30 SNRPG NAP1L1 SRRM2 RPL5 CHTF18 HNRNPL H2AC19 RPL3 SMC1A AP2A2 DDB1 CHAF1B PNN LAS1L TARDBP DGCR8 KPNA3 ACTL6A RPS3A RPL10 DDX21 NONO TUBA1B CLTC RPL14 PRMT5 RPN1 XRCC4 PTBP1 HSPD1 DPY30 MAGOH AHNAK RPS4X GTF2I HNRNPUL1 CPSF2 GNB1 GTF3C1 G3BP1 NSL1 LMNA HNRNPM KPNA1 EIF3D BMI1 RPS23 HNRNPF H4C15 PABPC1 TEX10 BANF1 EWSR1 WDR77 MSH2 PARP1 RBBP4 SF3A3 ILF2 PRPF19 TDP1 RPS7 HSP90AB1 RPS15A ILF3 CAND1 SF3B4 RPL19 TP53BP1 RPA1 RPS15 XRCC5 STT3B RPL22 BCOR FBL SPEN TBL3 HNRNPC LIG3 EIF3B RPS13 PELP1 RUVBL1 BLM NUCLEOLIN ACIN1 TOP2A RPLP0 CSNK2B CBX5 IPO4 GLG1 CPSF1 RFC4 TOP3A AP2A1 RPL7A RPS24 PPP1CA PPP1R10 NOP56 NASP MYBBP1A RPL12 LMNB1 XRCC6 H3C13 CSTF3 RPS11 RBM28 FUS RPL26 HSPA4 DHX9 CUL4B NCBP1 HSPA5 DDX1 VCP SSB CALM3 RPA2 RING1 CBX8 TJP1 HSPA1A RPL8

Column: 41467_2019_9123_MOESM6_ESM.xlsx-in_Multiple_Complexes-Unnamed_1
Caption: sorted proteins into known complexes using ConsensusPathDB22 and detected 118 protein complexes consisting of 2**3**  Supplementary Data 3
Genes (34): RNF2 RUVBL1 HSPA8 TP53BP1 NONO HSPA4 SRRT SNRPA1 SF3B4 RPS27A CCNB1 RBBP5 XRCC6 XRCC5 RBBP4 SFPQ NUCLEOLIN HSPA5 PCNA CCNA2 MSH2 SF3B2 DHX9 SMC1A C1QBP DDX41 XRCC4 DDB1 HCFC1 PNKP FBL PRKDC CALM3 LMNA

Column: 41467_2019_9123_MOESM6_ESM.xlsx-Divergent_Patterns-Unnamed_1
Caption: sorted proteins into known complexes using ConsensusPathDB22 and detected 118 protein complexes consisting of 2**3**  Supplementary Data 3
Genes (17): TUBG1 EEF2 WDR11 CCNB1 RACK1 DDX41 RPS27A EIF2S3 EXO1 CBX3 RAF1 CHD8 UBA52 ST13 NAP1L1 CTCF MCM4

Column: 41467_2019_9123_MOESM7_ESM.xlsx-TDA_clusters-Unnamed_1
Caption: We have previously demonstrated that topological data analysis (TDA)2**4**  Supplementary Data 4
Genes (349): KPNA6 WRAP53 MYO1D GIGYF2 DCAF7 URB1 PHGDH FTSJ3 KPNB1 FARP2 TSPYL1 CCNB1 BMS1 YES1 MAP7D3 LBR TUBB2A EPPK1 WDR12 WIZ PGD PSME2 TJP2 TUBA8 UBTF MYO1B PPP2R5C TIMELESS HSPH1 MTHFD2 CSE1L TNPO1 ZNF445 NUP153 NOP53 PGRMC1 COPB2 GNAI2 CCT7 ERLIN1 ZNF483 WDR3 S100A11 NAP1L1 ACLY STOML2 GRPEL1 HRNR JUP HSPA4L DDX10 CCAR2 ZNF189 ZNF771 RADX SPINDOC MYO5A ANXA2 POP1 MDH2 SYNE1 PAICS DDX28 TRMT112 RPP40 GNL2 ATAD3A ACTR1A PAK1IP1 NAP1L4 DSG2 RPTOR ZNF324 FARP1 ACAT1 FASN FMR1 PES1 PHLDB3 STIP1 ZFP62 STRAP BSG SEC23A IPO7 WDR76 SNU13 RBM27 PSMC3 MCM7 REPIN1 ACTN4 CCT8 EPB41L2 ATF7IP LDHB SPIN1 POLR1A NOC3L GOLPH3 AIFM1 DNAJA3 SMARCAL1 STK26 RPP30 GRWD1 IPO8 HSP90B1 POGZ FAM91A1 SHMT2 MRPS25 PPP6C PKM UNG UPF1 MGA WDR11 NOVA2 ATP5F1B USP11 RRP1B USP7 SLC25A3 DDX50 PDCD2L PPP6R3 KPNA4 DNAJC7 ZBTB11 SLIT2 UBA1 XPNPEP1 CCT4 SCML2 EPRS1 ZNF460 PABPC4 TUBB4B ZNF613 GART WDR18 PPP1CB RPL7L1 FERMT2 FBRS HELLS ZNF689 IMPDH2 CDC42BPB MYO1C UGGT1 USP48 NOM1 GCN1 CANX HNRNPDL CTNNA1 CASK POLRMT GNAI3 ANXA6 NIPBL TCP1 CEBPZ DDX52 KRT86 BOP1 RPL22L1 HOXB6 OSBPL8 MAP7D1 RPAIN RACK1 TUBG1 RBM34 ZNF264 TLN1 AP2M1 RAP1GDS1 HSPA6 PHB2 VWA8 LLGL1 EPB41L5 FAM120A ATP1A1 LAP3 KPNA2 GSTCD HUWE1 SSBP1 RFWD3 GANAB ZNF649 WDR36 USP9X NOL10 PRDX4 ST13 ZKSCAN8 HADHA SERBP1 DROSHA HNRNPA0 ADNP BCLAF1 FXR1 PDCD11 EIF5A DKC1 HSPBP1 SDHA RTCB POLDIP3 MYO9B NOL9 GAN LDHA DDX54 DDX47 THRAP3 TRMT10C LRPPRC RO60 H2AC21 CEP78 RANBP2 SLIRP CETN2 HJURP ZSCAN25 CDC20 DNAJC9 MRPS7 HERC2 COIL C17orf75 COA7 ALDOA CENPC UBAP2L LARP1 KRABD3 RMP64 ZNF7 GRSF1 CTCF OBSL1 RPS27A RAVER1 NAA10 MT-CO2 IDH3A MSH3 CCT6A MRPS22 CSF2 RRP1 RPF2 NOP10 NIPSNAP1 NOC4L MRPS27 FXR2 SEC24C EEF2 HELB SDF2L1 GPC6 DNAJB6 FLNB PARG COPA MCM4 COPG1 DNAJA2 CCT3 ZNF24 C8orf33 TCAF1 WDR6 HSPA9 ZNF791 DDX41 UTP15 SDAD1 COX5A CCT5 ALYREF NVL EXOSC10 SIRT1 ATP6V1A ZNF770 CPVL PARP2 PSMA2 FOCAD PGAM5 GPC1 DDX24 DAXX CHD8 CBX1 XPO1 AP2B1 CHLSN ZNF250 OSBPL5 MACROH2A1 UQCRC1 ABT1 GPC4 ZNF184 NEURL4 CCT2 TRMT2A GNB2 PRDX3 DDX18 UBA52 RCL1 PARP14 ZNF768 ZMYM3 HYOU1 TRIM27 HASPIN CHD1 AHDC1 KHDRBS1 ZNF644 DNAJA1 KRT10 PSMA5 PWP2 ZNF512 ENO1 DUSP11 UTP18 ZBTB48 RAF1 DLG1 HOXA5 CAD SPIN4 IRS4 EIF2S3
